Source: Rummagene, which extracts columns of genes from supplementary tables. Genes are given as human symbols even where the study used another organism, and not in the table's order.

Genes (145): ADAMTSL3 ADCY1 AK5 AMOT ANKHD1-EIF4EBP3 ANKRD17 ANKRD36C APBA2 ASH1L ASPM BCL2 BIRC6 BRD2 BSN CACNA1D CADM1 CBLN2 CHRNA2 CNTN4 CNTNAP3 CRACD DAPK1 DDI2 DGKH DLG2 DNAH5 DNHD1 DSEL DYNC2H1 EFCAB12 EP400 EPS8 FAT1 FER FKBPL FRAS1 FRMD6 FRMPD3 GLI3 GPC6 GREB1 GRIN3A GTF2H4 GUCY1A2 HECTD4 HERC1 HERC2 HUWE1 IGF1R IGSF9B ITPR2 KANSL1 KMT2A KMT2C KMT2D LRBA LRRN1 MAF MAN2A1 MAP1B MAPK10 MCTP1 MDC1 MDN1 MKI67 MTCL2 MYCBP2 MYO1B NCR3LG1 NOMO1 NOVA1 NSD2 NTNG1 NXF2 OR5AS1 PCDHGA10 PCLO PEDS1-UBE2V1 PEG10 PHRF1 PLCB1 PLK2 PLXDC2 POC1B-GALNT4 POMK POTEC POTEI PPM1E PPP1R10 PPP1R12B PRRC2C PTCH1 PYGO1 RAB3B RASAL2 RASSF8 RELN RGPD8 RNF150 ROBO1 RSKR SDC2 SDK1 SEMA3C SEMA6D SHANK3 SHISA9 SLC36A1 SLC39A10 SLC4A4 SMG1 SPEN SRCAP STON2 SULT1B1 SYNE1 TENM1 THBS1 TICRR TLL1 TLN2 TMEM47 TMPPE TNIK TRIM49D1 TRIM49D2 TRRAP UGT8 USF3 UTRN VPS52 WLS ZBED6 ZBTB16 ZBTB20 ZC3HAV1L ZFHX4 ZNF320 ZNF365 ZNF417 ZNF483 ZNF573 ZNF620 ZNF66 ZSCAN23
Column: 41588_2024_1893_MOESM4_ESM.xlsx-Supplementary_Table_4-Supplementary_Table_4_NSD2_signature_genes_and_GREAT_genes_associated_with_NSD2-dependent_and_NSD2-independent_AR_binding_sites

Genes (1397): AADACL2 AAGAB AATF ABCA1 ABCA10 ABCA6 ABCB5 ABCC1 ABCC4 ABCC6 ABCG2 ABHD11 ABHD12 ACOX3 ACOXL ACP6 ACSL4 ACSM1 ACSM2B ACTL6A ACTL7B ACTR1A ACVR2A ADAMTS12 ADAMTS18 ADAMTS8 ADAMTSL3 ADARB1 ADARB2 ADGRG6 ADGRL2 ADH1A ADH5 ADH6 ADPGK AGAP1 AGBL1 AGR3 AHCY AHR AKAIN1 AKAP1 AKAP12 AKAP7 ALB ALCAM ALDH1A3 ALDH3A1 ALG8 ALX4 AMER1 AMMECR1 AMZ1 ANAPC1 ANAPC4 ANKMY2 ANKRD1 ANKRD17 ANKRD30B ANKRD44 ANKRD46 ANKRD50 ANO2 ANO3 ANP32A ANTXRL ANXA10 ANXA2 ANXA2R ANXA3 AP3M1 APAF1 APBA1 APBB2 API5 APOA1 AQP4 AQP9 AR ARF1 ARG1 ARHGAP20 ARHGAP26 ARHGAP28 ARHGAP32 ARHGAP36 ARHGEF16 ARHGEF28 ARHGEF3 ARHGEF37 ARHGEF9 ARL14EP ARL4A ARSJ ASAH1 ASAP1 ASCC3 ASIC2 ASIP ASPH ASRGL1 ASXL3 ATF1 ATG7 ATM ATP10B ATP11B ATP1A1 ATP1B3 ATP23 ATP2C2 ATP5MC3 ATP6V0E1 ATP8B1 ATP9B ATXN10 ATXN2 ATXN3 AUH B3GAT1 B3GNT2 BARX2 BBOX1 BCAP29 BCL10 BCL2L10 BCL2L11 BCL6 BCL9 BEND5 BHLHE23 BICC1 BIRC2 BLVRB BMP8A BMPR1A BMPR1B BNC2 BNIP2 BNIP3 BNIP3L BOD1L1 BRAF BTAF1 BTG2 C10orf90 C11orf65 C16orf54 C17orf78 C1orf21 C1orf35 C21orf91 C2CD3 C7orf25 C9orf72 CAAP1 CABLES1 CACHD1 CACNA1B CACNA1C CACNA1E CACNA2D1 CACNG1 CACNG4 CADM1 CADPS CALHM6 CAMK1G CAMKK2 CAND1 CANX CAPN3 CAPN7 CAPZA1 CARMIL1 CATSPERB CAV2 CAVIN2 CBFA2T2 CBLB CBLN2 CC2D2A CCDC112 CCDC136 CCDC15 CCDC33 CCDC93 CCNL1 CD180 CD44 CD58 CDAN1 CDC5L CDCA2 CDCA7L CDH9 CDHR3 CDK13 CDK2AP2 CDK6 CDRT15L2 CDV3 CDYL2 CENPVL3 CEP20 CEP295 CEP44 CEP57 CEP89 CER1 CFAP418 CGNL1 CHD2 CHD9 CHIT1 CHMP2B CHMP4B CHODL CHRDL1 CHRM2 CHRM3 CHST2 CIBAR1 CIBAR2 CKAP2 CKMT2 CLDN10 CLDN14 CLDN2 CLDN3 CLEC19A CLEC20A CLIC5 CLINT1 CLPS CLPSL1 CLPTM1L CLSTN1 CLXN CNEP1R1 CNGB3 CNPY3 CNTN1 CNTN3 CNTN4 CNTNAP5 CNTRL COBLL1 COL10A1 COL12A1 COL24A1 COL6A1 COP1 COPRS CORO2A CORO2B COX6C CPEB3 CPNE3 CRACR2A CRB2 CREBBP CREBRF CSGALNACT2 CSK CTDP1 CTDSPL CTIF CTNNA1 CTNNA2 CTNNA3 CTNS CTXN3 CUL3 CUX1 CUZD1 CYB561 CYB5R2 CYLC1 CYLC2 CYP11A1 CYP26C1 CYP7B1 CYRIA CYRIB DAAM1 DACT1 DACT2 DAPL1 DCLK1 DCN DCT DCUN1D1 DDAH1 DDIT4L DDO DDR2 DDX1 DDX18 DDX20 DDX3Y DDX60 DEFA3 DEFA5 DEGS1 DENND2D DERL1 DGAT2 DHODH DHRS12 DHX15 DHX35 DIO2 DIP2B DIPK2A DISP1 DLG4 DLX2 DMRTA2 DMXL2 DNAH5 DNAH8 DNAJA2 DNAJB6 DNAJC27 DOCK1 DOCK10 DOCK11 DOCK5 DOCK8 DPH5 DPYSL2 DRAM2 DRD3 DRG2 DSE DTL DUS4L DUSP10 DUT DVL2 DYNC1I1 DYNLRB2 DYRK2 E2F7 EAPP EBF2 EBF3 ECI2 EDA2R EDEM3 EEA1 EFCAB12 EFR3A EFR3B EGFR EGR3 EHMT1 EIF1B EIF3I EIF4H ELAC2 ELAVL4 ELMOD2 ELOVL2 ELOVL4 ELP3 EMB EMCN EML1 ENDOD1 ENOX2 ENTPD3 ENTPD6 ENTREP1 ENTREP2 EPB41L4A EPC1 EPHB6 EPS15 ERCC6L2 ERMN ERRFI1 ESRRG ETAA1 ETF1 ETS1 ETV6 ETV7 EVL EXOC6 EXT2 EYA4 F2RL1 F2RL2 FABP5 FAM110B FAM133B FAM13C FAM174B FAM194C FAM20C FAT1 FAT2 FAT4 FBLN7 FBN1 FBRSL1 FBXL3 FBXL5 FBXO15 FBXO38 FBXO9 FBXW8 FEM1C FERD3L FEZ1 FEZF2 FFAR2 FGD5 FHIT FHL5 FIBIN FKBP4 FKBP5 FKTN FLRT2 FLT1 FMN1 FMN2 FN1 FNIP2 FOXG1 FOXJ3 FRAS1 FREM1 FREM2 FREM3 FRMD4A FRMD5 FSTL4 FTCD FTH1 FTMT FXN FYB1 G2E3 GABRB2 GABRG3 GABRR1 GADD45B GADD45G GADL1 GALNT1 GALNT5 GALNT9 GANC GATA2 GATA3 GBX2 GC GCH1 GCM1 GCNT2 GDAP1 GFRAL GHSR GID4 GIMAP5 GLB1L2 GLDN GLI2 GLI3 GLP1R GLRX2 GLRX3 GLYATL1 GLYATL1B GNA12 GNA14 GNAQ GNB4 GNG7 GNRH1 GOLGA7 GOLPH3 GOT2 GPAM GPC3 GPC4 GPC5 GPR12 GPR149 GPR151 GPR171 GPR22 GPR37 GPR42 GPR63 GPR85 GREM1 GRHL2 GRHL3 GRIK4 GRK7 GRM1 GRM3 GSC GSE1 GSG1L GSK3B GSPT1 GSR GSTT2B GTF2A1 GTF2A2 GTF2E2 GTF2F2 GUCA2A GXYLT1 GYPE H1-10 H2AZ1 HAAO HACD1 HCK HDAC2 HDAC9 HECTD1 HECW1 HECW2 HEMK2 HERPUD2 HINT1 HLCS HLX HMCN1 HMGB4 HMGCLL1 HMGXB4 HNMT HNRNPA1L2 HNRNPH1 HOXA1 HP HRH2 HRH3 HRH4 HS3ST3A1 HS3ST5 HS6ST3 HSD17B3 HSD17B7 HSPA2 HSPA4 HSPA9 HTR1F HTR4 HTR7 HTRA3 HUS1 IBTK ICE2 ICOS ID2 IER5 IGF1R IGSF10 IL12B IL13RA1 IL22RA1 IL22RA2 ILRUN INCENP INHBA INKA2 INSC INSIG2 INTS6 INVS IPMK IPO8 IQGAP2 IQUB IRGC ISCU ITGA2 ITGA6 ITGA9 ITGB1 ITGB8 ITPRIPL2 IVD IVNS1ABP IYD IZUMO4 JAG1 JAK1 JKAMP JPH2 KALRN KANK1 KATNIP KBTBD8 KCND2 KCND3 KCNN2 KCNV2 KCTD1 KCTD21 KDM4B KIF1B KIRREL3 KITLG KIZ KLF4 KLF8 KLHL13 KLHL25 KLHL34 KMT5A KNSTRN KPNA3 KRT1 KRT14 KRT16 KRTAP15-1 KRTAP19-1 KRTAP19-5 KRTAP19-6 KRTAP19-8 KRTAP9-6 KSR1 L3MBTL3 LACTB2 LAMA1 LAMA2 LAMB3 LAMB4 LANCL1 LANCL2 LAPTM4B LARS1 LAT2 LCOR LCTL LDB3 LDHD LDLRAD2 LGI2 LGR4 LIG3 LIN7C LINGO1 LIPC LIX1 LMO7 LNPEP LONRF1 LONRF3 LPP LRATD2 LRFN2 LRGUK LRIG1 LRP2BP LRRK1 LRRN3 LRRTM1 LRRTM3 LRRTM4 LSM11 LSM6 LSMEM1 LTN1 LUC7L3 LUZP2 LY86 LYN LYPLAL1 MAB21L1 MAB21L3 MACC1 MACF1 MAF MAFB MAGEL2 MAGI1 MALT1 MAN1A1 MANBAL MAP1LC3C MAP2 MAP2K4 MAP2K6 MAP3K4 MAPK6 MARCHF1 MASP1 MAST2 MAST4 MB MBD2 MC2R MCU MEAK7 MED12L MED13L MED14 MEGF6 MEMO1 METAP1 METTL24 METTL25 MGAM2 MGAT5 MICU3 MIF MITF MKRN3 MKX MME MMP26 MMRN2 MN1 MOB3A MOB3B MOGAT2 MPDZ MPPED2 MPRIP MREG MRPL42 MRPL57 MRPS33 MSMB MSN MTCL1 MTDH MTG2 MTHFD1L MTMR2 MTMR9 MTPN MTURN MTX2 MYC MYCBP2 MYCN MYF6 MYL1 MYO15B MYO16 MYOM3 MYZAP NAA20 NAALADL2 NACA2 NADK2 NAT2 NAV3 NBAS NCKAP5 NCOA2 NDRG1 NEBL NECAB3 NEDD4L NEK3 NEK6 NELFA NEO1 NETO2 NFATC1 NFE2L3 NFIB NFIX NFKBIA NGF NHERF2 NIPBL NKAIN3 NLGN1 NMD3 NOBOX NOG NOL4 NPHP4 NR1I2 NR2E3 NR2F1 NR5A2 NRCAM NREP NRSN1 NSD2 NSUN7 NTM NTNG1 NUCKS1 NUDT11 NUDT4 NUDT7 NUFIP1 NUP35 NUP50 NVL NXPE1 OC90 ODAD2 OIT3 ONECUT2 OPN1SW OR4A16 OR51A2 OR51A4 OR51E1 OR51E2 OR5AP2 OR9G1 OSBPL6 OSBPL9 OSR1 OTOL1 OTOR OTUD7B P3H2 PABPC4L PAH PAK1IP1 PAQR9 PARD3B PARK7 PARM1 PARP11 PARP8 PAXBP1 PCBP3 PCF11 PCGF5 PCM1 PCNX1 PDE10A PDE8B PDZRN4 PEBP4 PELO PENK PERP PEX2 PEX5L PFN2 PGAP1 PGPEP1L PHF11 PHF21B PHLPP1 PHYHIPL PI15 PIAS1 PIEZO2 PIGH PIGV PIK3AP1 PIK3C3 PIK3CD PIK3R1 PIK3R3 PKD1L1 PKHD1 PKNOX2 PKP4 PLAGL1 PLAUR PLCB4 PLCH1 PLD5 PLD6 PLEKHA8 PLEKHF2 PLEKHG1 PLEKHH1 PLG PLXDC2 PLXNA4 PM20D2 PMFBP1 PMP2 PNLIP PNLIPRP3 PNOC PNPLA1 POFUT2 POLR1A POLR1F POLR3F POMP POU1F1 PPARA PPARG PPARGC1B PPFIA2 PPFIBP2 PPM1K PPP1R14C PPP1R3B PPP2R2D PPP2R5A PPP4R3A PRAME PRB2 PRKACG PRKAR2A PRKD1 PRKRA PRMT6 PRR20C PRR5L PRRC1 PRSS58 PSCA PSD3 PSMA6 PSMB7 PSMD14 PSMG4 PTCRA PTGES2 PTGES3L-AARSD1 PTGR3 PTK7 PTPN12 PTPN23 PTPN9 PTPRG PTPRM PTPRQ PTPRS PXYLP1 PYGB QPRT QTRT2 RAB12 RAB14 RAB21 RAB27A RAB28 RAB30 RAB32 RAB33A RAB3C RAB3GAP1 RAB7B RABGAP1L RAD23B RAD54L2 RALA RALY RALYL RANBP3L RAP1A RAPGEF2 RAPGEF5 RASAL2 RASD2 RASEF RASGEF1A RASGRF2 RASSF2 RAVER2 RBM47 RBMY1B RBPJ RC3H1 RCE1 RCN1 REXO2 RFC1 RFC3 RFFL RGS22 RGS6 RHOBTB1 RICTOR RILPL2 RIN2 RIOK2 RIPK4 RIT2 RNF146 RNF19A ROBO3 ROBO4 ROR1 RORA RPN1 RPRD1A RPRD1B RPS12 RPS20 RPS24 RPS4Y2 RPS6KA6 RRAGB RREB1 RSBN1L RSL1D1 RSL24D1 RSPO3 RTN1 RTP4 RTP5 RUNDC1 RUSC2 RWDD3 RYBP RYR3 S100A11 S100Z SALL3 SAMD4A SAMTOR SASH1 SBF2 SCAP SCD5 SCGB1A1 SCGN SCNN1B SCNN1G SCPEP1 SCRT2 SDR16C5 SEL1L SELENOP SEMA5A SEMA6D SERPINA3 SERPINA4 SERPINA5 SERPINE3 SETBP1 SETD4 SETDB2 SETX SFRP1 SFXN1 SH2B2 SH2B3 SH2D1A SH3BGRL2 SH3BP4 SH3BP5 SH3RF2 SHISA3 SHPRH SHQ1 SIK3 SIM1 SIM2 SIN3A SKAP1 SKAP2 SKOR1 SKOR2 SLC13A1 SLC16A14 SLC16A6 SLC16A9 SLC17A1 SLC17A4 SLC1A2 SLC1A3 SLC22A1 SLC22A2 SLC22A23 SLC23A2 SLC24A5 SLC25A13 SLC25A20 SLC25A25 SLC25A33 SLC25A42 SLC26A4 SLC26A9 SLC30A7 SLC30A9 SLC34A2 SLC35B4 SLC35D4 SLC35G4 SLC35G5 SLC36A1 SLC37A2 SLC38A11 SLC44A1 SLC45A1 SLC45A3 SLC4A3 SLC4A4 SLC52A3 SLC5A12 SLC5A9 SLC68A1 SLC6A3 SLC7A1 SLC7A9 SLC9A8 SLITRK3 SLK SLX4IP SMAD2 SMAD3 SMAD6 SMCO4 SMIM20 SMIM21 SMIM5 SMOC2 SMPX SMURF1 SMYD3 SNAPC3 SNRPB2 SNX10 SNX11 SNX19 SNX25 SNX6 SOCS2 SOD3 SOSTDC1 SOX4 SP110 SP8 SPACA3 SPAG17 SPATA2 SPATA31A6 SPATA6 SPATC1L SPDEF SPOCK1 SPON2 SPOPL SPRYD7 SPSB1 SPTBN4 SPTSSB SQOR SRC SRD5A2 SREK1 SRF SRPX2 SS18 SSU72L6 ST3GAL1 ST3GAL5 ST8SIA3 STAC3 STAG2 STAM STAT1 STAT4 STIM2 STIMATE-MUSTN1 STK17A STK17B STN1 STOML3 STON2 STPG1 STRBP STT3B SUPT5H SV2C SWAP70 SYCP2L SYNE1 SYNJ1 SYT1 SYT17 SYTL4 TAB2 TAFA4 TAL2 TAMM41 TANC2 TARS1 TASOR TAX1BP3 TBC1D15 TBC1D22A TBC1D2B TBC1D5 TBC1D8B TBR1 TBX20 TBX4 TBXT TCERG1 TCHHL1 TDRP TENM4 TENT5A TES TESC TEX10 TEX13C TEX264 TFCP2L1 TGM2 THAP10 THAP6 THBS1 THBS2 THSD1 THSD4 TIAM1 TIMM50 TIPARP TJP1 TLN2 TLR5 TM2D1 TM9SF4 TMC3 TMC5 TMEFF2 TMEM119 TMEM123 TMEM150C TMEM163 TMEM164 TMEM168 TMEM17 TMEM196 TMEM204 TMEM222 TMEM234 TMEM244 TMEM26 TMEM45B TMEM74 TMEM87B TMPRSS2 TMTC3 TNFAIP3 TNFSF10 TNFSF13B TNKS TNP1 TNR TNS1 TOM1 TOP1 TOP6BL TOPBP1 TOX2 TOX3 TP53AIP1 TP63 TPD52 TPK1 TPRG1 TRAF6 TRAM1 TRAP1 TRHR TRIM48 TRIM52 TRIP11 TRIQK TRMT9B TRPC7 TRPM3 TRPM7 TRPV6 TRRAP TSC2 TSC22D2 TSEN2 TSHZ1 TSHZ2 TSPAN12 TSPAN14 TSPEAR TSPYL5 TTBK2 TTC32 TTF1 TULP1 TWIST1 U2SURP UAP1 UBE2G2 UBE2U UBE3C UBE4B UBXN2B UCP1 UCP2 UCP3 UGT8 ULK2 UNC13B UNC13C UNC5C UNC5CL URI1 USP12 USP22 USP25 USP33 USP50 USP9X USP9Y UST UTP6 UTRN VANGL1 VCL VEPH1 VGLL3 VGLL4 VLDLR VOPP1 VPS13C VSIG4 VSX1 VWF WDFY2 WDR19 WDR37 WDR41 WDR44 WDR76 WDTC1 WFIKKN2 WIPI1 WNT2B WNT7B WSB1 WT1 XCL1 XCL2 XKR9 XRN2 YTHDF1 ZBTB1 ZBTB10 ZBTB14 ZBTB7C ZC2HC1B ZC3H11B ZC3H15 ZCCHC12 ZCCHC2 ZDHHC18 ZDHHC2 ZDHHC20 ZDHHC21 ZEB1 ZFHX4 ZFP36L2 ZHX2 ZMIZ1 ZNF133 ZNF217 ZNF23 ZNF280C ZNF350 ZNF385B ZNF396 ZNF407 ZNF423 ZNF438 ZNF516 ZNF519 ZNF521 ZNF532 ZNF536 ZNF608 ZNF613 ZNF675 ZNF689 ZNF706 ZNF785 ZNF804B ZNF827 ZNF91 ZNHIT6 ZPLD1 ZRANB3 ZSCAN20 ZZZ3
Column: 41588_2024_1893_MOESM4_ESM.xlsx-Supplementary_Table_4-Unnamed_1

Genes (500): AAGAB ABCA10 ABCC1 ABCC4 ABCG2 ABHD11 ACP6 ACSM2B ACTL6A ACTR1A ADAMTS8 ADAMTSL3 ADGRG6 ADH6 AKAIN1 AKAP1 ALDH1A3 ALG8 AMER1 ANKMY2 ANKRD17 ANP32A ANXA2 ARF1 ARHGAP26 ARL14EP ASAH1 ASRGL1 ATG7 ATM ATP11B ATP1A1 ATXN2 ATXN3 AUH B3GAT1 BCAP29 BCL10 BCL2L10 BICC1 BIRC2 BLVRB BNIP2 C16orf54 C1orf35 C9orf72 CACNG4 CALHM6 CAMK1G CAMKK2 CANX CAVIN2 CBFA2T2 CCDC136 CCDC93 CCNL1 CDCA2 CDHR3 CDK2AP2 CDK6 CEP295 CEP44 CER1 CHIT1 CHMP4B CLDN14 CLDN3 CLPS CLPSL1 CLPTM1L CLXN CNPY3 CNTN3 CNTRL COBLL1 COL10A1 COPRS CORO2A CRB2 CREBBP CREBRF CSGALNACT2 CSK CTDP1 CTNS CTXN3 CUZD1 CYB5R2 CYP11A1 CYRIB DDO DDR2 DEFA3 DEFA5 DENND2D DERL1 DGAT2 DHODH DHX35 DISP1 DLG4 DNAJA2 DNAJC27 DPH5 DRAM2 DRG2 DUS4L DVL2 EAPP EBF2 EDEM3 EEA1 EFCAB12 EFR3A EFR3B EIF3I EIF4H ELAVL4 ELMOD2 EMCN ENDOD1 ENOX2 ENTPD3 ENTPD6 EPHB6 EPS15 ERMN ETF1 ETV6 ETV7 EVL F2RL1 FAM194C FBXL3 FBXL5 FBXO38 FEZF2 FFAR2 FHIT FHL5 FKTN FLT1 FMN1 FRAS1 FTCD FXN GADD45G GALNT5 GALNT9 GANC GCM1 GID4 GIMAP5 GLB1L2 GLRX2 GNA12 GNAQ GOLPH3 GOT2 GPR151 GRIK4 GRK7 GSPT1 GSTT2B GTF2A2 GTF2E2 GUCA2A HACD1 HCK HINT1 HMGXB4 HP HRH3 HSPA2 HSPA9 HUS1 ICE2 IGF1R IL22RA1 IL22RA2 INCENP INSIG2 IQGAP2 IRGC ISCU ITGB8 ITPRIPL2 IVD IVNS1ABP IYD IZUMO4 JAG1 KALRN KCTD21 KLHL13 KMT5A KNSTRN KRT1 KRT14 KRT16 KRTAP15-1 KRTAP19-1 KRTAP19-5 KRTAP19-6 KRTAP9-6 L3MBTL3 LACTB2 LAMB3 LAT2 LCTL LDB3 LDHD LDLRAD2 LGR4 LIN7C LIPC LMO7 LNPEP LONRF1 LRP2BP LRRK1 LSM11 LTN1 LUC7L3 MACF1 MAGEL2 MANBAL MAP3K4 MARCHF1 MASP1 MAST2 MB MED12L MEMO1 METAP1 METTL24 MIF MKRN3 MMP26 MN1 MOB3A MOB3B MOGAT2 MRPS33 MTCL1 MTDH MTG2 MTMR2 MTMR9 MTPN MTURN MYO15B MYOM3 NAA20 NADK2 NEBL NECAB3 NEK3 NEO1 NFIX NFKBIA NGF NHERF2 NIPBL NMD3 NR1I2 NR2F1 NSD2 NTNG1 NUDT11 NUP50 NVL OC90 ODAD2 OPN1SW OR51A2 OR51A4 OR51E1 OR51E2 OR5AP2 OR9G1 OSBPL9 OTOR OTUD7B PAH PAK1IP1 PAQR9 PARK7 PARP11 PAXBP1 PCF11 PCNX1 PELO PEX5L PHF11 PIAS1 PIGH PIGV PKD1L1 PLAUR PLD6 PLEKHF2 PLEKHH1 PLXDC2 PM20D2 PMFBP1 PNLIPRP3 PNOC POLR1F PPARGC1B PPP2R2D PRAME PRKACG PRKAR2A PRR20C PRRC1 PSCA PSMD14 PTCRA PTGES2 PTGES3L-AARSD1 PTPRS PXYLP1 PYGB QTRT2 RAB21 RAB33A RAB7B RABGAP1L RAD54L2 RALA RANBP3L RAP1A RASD2 RASGEF1A RASGRF2 RAVER2 RCE1 REXO2 RFC1 RILPL2 ROBO3 ROBO4 ROR1 RPN1 RPRD1A RPRD1B RSBN1L RSL24D1 RSPO3 RTP4 RUNDC1 RYR3 S100A11 S100Z SALL3 SAMTOR SCAP SCNN1G SCRT2 SELENOP SEMA6D SERPINA3 SERPINA4 SERPINA5 SETDB2 SETX SHPRH SLC16A14 SLC17A1 SLC25A20 SLC25A25 SLC25A42 SLC26A4 SLC26A9 SLC30A7 SLC34A2 SLC35G5 SLC36A1 SLC37A2 SLC45A3 SLC68A1 SLC7A1 SLC7A9 SLITRK3 SLK SMIM5 SMOC2 SMPX SMURF1 SNRPB2 SOCS2 SOD3 SOX4 SPATA2 SPATC1L SPDEF SPON2 SPRYD7 SPTBN4 SRC SRF SRPX2 SSU72L6 ST3GAL1 ST3GAL5 ST8SIA3 STAC3 STAM STIMATE-MUSTN1 STK17A STK17B STN1 STOML3 STPG1 SUPT5H SYCP2L SYNJ1 SYT17 TAFA4 TAMM41 TANC2 TAX1BP3 TBC1D8B TCHHL1 TDRP TES TEX264 THBS1 TIMM50 TJP1 TLN2 TM9SF4 TMC3 TMC5 TMEM119 TMEM164 TMEM204 TMEM222 TMEM234 TMEM87B TMPRSS2 TNFAIP3 TNFSF10 TNP1 TOM1 TOPBP1 TOX3 TP63 TRAF6 TRIM48 TRIM52 TRIP11 TRPC7 TRPM7 TRPV6 TSC2 TSPEAR TTF1 U2SURP UAP1 UCP1 UCP2 UCP3 ULK2 USP22 USP33 USP9Y UTP6 VEPH1 VLDLR WDFY2 WDR41 WDTC1 WIPI1 WNT2B WNT7B WSB1 XCL1 XCL2 XKR9 XRN2 YTHDF1 ZBTB1 ZBTB14 ZC2HC1B ZC3H15 ZCCHC12 ZCCHC2 ZDHHC18 ZDHHC21 ZNF23 ZNF350 ZNF385B ZNF519 ZNF613 ZNF675 ZNF689 ZNF785 ZSCAN20
Column: 41588_2024_1893_MOESM4_ESM.xlsx-Supplementary_Table_4-Unnamed_2

Genes (224): ABCC10 ABI3BP ADGRF1 ADGRL3 AFF2 AGFG1 AHCTF1 AKAP11 AKR1D1 ALDH1A1 ALG8 ALKAL1 ANGPTL5 ANKRD1 ANOS1 ARHGAP10 ARHGAP18 ARHGAP22 ARHGAP42 ASCL1 ATP8B1 BBC3 BLCAP BTC CA10 CADPS CARD8 CCDC172 CCDC9 CD300A CDK18 CDKL4 CEACAM3 CEACAM6 CELF3 CHAF1B CHCHD3 CHMP1B CHMP4C CHRM2 CLDN23 CNOT10 CNTNAP2 COLEC10 CREB3L2 CRISP2 CTSO CYP27B1 CYP51A1 DACH1 DCAF8 DELE1 DEPTOR DGKB DHX57 DNAH2 DNMBP DOCK5 DUSP1 EDN3 EPGN ETS2 F3 FABP7 FAM9B FDX1 FFAR2 FGF5 FKBP1A FOLH1 GALM GALNT1 GAS1 GFRA2 GFRAL GLUL GPM6A GPR39 GPRC5C GREM2 GRIPAP1 GRM5 H3-7 HDAC9 HMGA2 HMGCLL1 HNRNPLL IGF1 IGSF21 IL1RN IL36A IL36B IL9 IP6K3 IQSEC2 ITGB1BP1 ITPRID1 JHY KBTBD3 KCNJ2 KCNU1 KHDRBS2 KIF11 KIF26B KIF2B KL KLHDC8A KLHL13 KRTDAP LGR6 LIN9 LYZ MAGED1 MAP10 MAPKAPK5 MARCHF3 MEI4 MEIS1 METTL25 MINPP1 MLIP MMRN1 MPPE1 MSANTD4 NDUFC2 NPNT NTMT1 NUAK2 OPRM1 OR2A25 OR2A4 OR2T12 OR2T33 OR52N4 OR56B1 OR5K1 OR5K3 OR6C1 OR6C3 OR6M1 OR9K2 OSBPL8 OSTC OTOGL PAH PCSK1 PDE5A PEA15 PHAF1 PHLDA1 PID1 PKD2 PLA2G4A PLAC1 PLXNA2 PRKG1 PRKX PRLHR PRSS16 PSD4 PTPRB QSOX1 QTMAN RAB38 RALBP1 RASEF RASSF8 RBMS1 REG3G REPS1 RERG RFX8 RGS1 RGS13 RNF180 RNF217 RPP30 RTN4 RUMY3 RYBP SATL1 SEMA3A SIGLEC11 SLC15A1 SLC22A2 SLC35D3 SLC40A1 SLC4A4 SLC5A7 SLC5A9 SLC7A13 SLCO3A1 SLCO5A1 SLIT2 SLITRK5 SOX4 SPATS2L SPOCK3 SRP14 STK17B STXBP5L SYN3 TDO2 TEX261 TFCP2L1 TFE3 TGFBR1 TLE1 TMEM222 TMEM54 TOPAZ1 TPK1 TSBP1 UGT1A3 UNCX UTP20 VANGL1 WDR11 YEATS4 ZDHHC1 ZNF114 ZNF184 ZNF318 ZNF503
Column: 41588_2024_1893_MOESM4_ESM.xlsx-Supplementary_Table_4-Unnamed_3

Genes (180): ACAT1 ASH1L ATAD2 ATAD2B ATAT1 ATF2 ATRX BAZ1A BAZ1B BAZ2A BAZ2B BPTF BRD1 BRD2 BRD3 BRD4 BRD8 BRD9 BRDT BRPF1 BRPF3 BRWD1 BRWD3 CARM1 CDK1 CDK9 CECR2 CHD1 CHD1L CHD2 CHD3 CHD4 CHD5 CHD6 CHD7 CHD8 CHD9 CLOCK CREBBP DOT1L EHMT1 EHMT2 ELP3 EP300 EP400 ERCC6 EZH1 EZH2 GTF3C4 HAT1 HDAC1 HDAC10 HDAC11 HDAC2 HDAC3 HDAC4 HDAC5 HDAC6 HDAC7 HDAC8 HDAC9 HELLS HIF1AN HLTF HR HSPBAP1 INO80 JARID2 JMJD1C JMJD4 JMJD6 JMJD7 JMJD8 KAT2A KAT2B KAT5 KAT6A KAT6B KAT7 KAT8 KDM1A KDM1B KDM2A KDM2B KDM3A KDM3B KDM4A KDM4B KDM4C KDM4D KDM5A KDM5B KDM5C KDM5D KDM6A KDM6B KDM7A KDM8 KMT2A KMT2B KMT2C KMT2D KMT2E KMT5A KMT5B KMT5C NAT10 NCOA1 NCOA2 NCOA3 NSD1 NSD2 NSD3 PADI4 PBRM1 PCNA PHF2 PHF8 POLR2A POLR2D PRDM2 PRDM8 PRDM9 PRMT1 PRMT2 PRMT3 PRMT5 PRMT6 PRMT7 PRMT8 PRMT9 RAD54L RAD54L2 RIOX1 RIOX2 RPA3 RPL23A SETD1A SETD1B SETD2 SETD4 SETD5 SETD6 SETD7 SETDB1 SETDB2 SETMAR SHPRH SIRT1 SIRT2 SIRT3 SIRT4 SIRT5 SIRT6 SIRT7 SMARCA2 SMARCA4 SMARCAD1 SMARCAL1 SMYD1 SMYD2 SMYD3 SMYD4 SMYD5 SP100 SP140 SUV39H1 SUV39H2 TAF1 TET1 TET2 TET3 TRIM24 TRIM28 TRIM33 TRIM66 TTF2 UTY ZMYND11 ZMYND8
Column: 41588_2024_1893_MOESM5_ESM.xlsx-Fig_1c-Gene

Genes (14): BRD1 BRPF1 BRPF3 CSNK1A1 DNMT3A DNMT3B GLYR1 GSPT1 HDGFL3 MSH6 NSD1 NSD2 NSD3 PSIP1
Column: 41588_2024_1893_MOESM16_ESM.xlsx-ED_Fig_8b-VCaP_cells

Paper: PMC11525188
